Paper: PMC8677687
Source: Rummagene, which extracts columns of genes from supplementary tables. Genes are given as human symbols even where the study used another organism, and not in the table's order.

Column: 43032_2021_Article_791.nxml--Target
Caption: was synthesized using the iScript cDNA synthesis kit (Bio-Rad Laboratories, Hercules, CA, USA) with **1**  Ovine primer sequences for each target geneGAPDHCXCL12CXCR4IL10IL12AIFNGTNFTGFB1
Genes (5): CXCL12 CXCR4 GAPDH IFNG TNF
